Paper: PMC8099969
Source: Rummagene, which extracts columns of genes from supplementary tables. Genes are given as human symbols even where the study used another organism, and not in the table's order.

Column: 13300_2021_1052_MOESM1_ESM.docx-2-STT
Caption: Supplementary file1 (DOCX 99 KB)
Genes (12): TBL1XR1 C9 C4A C2 BBS9 C12orf57 C6 PLAC8 C7 C3 SUPT20H C5
